Paper: PMC3503244
Source: Rummagene, which extracts columns of genes from supplementary tables. Genes are given as human symbols even where the study used another organism, and not in the table's order.

Column: v1.xml-Table_I-Gene
Genes (25): CTH, SHH, NOS3, PEMT, BRCA1, NAT1, LRP6, COMT, RAC2, CBS, GGH, PADI4, CDKN2A, BHMT2, HSPA8, DNMT3B, GNMT, LEPR, TK1, NDOR1, IRF6, CITED2, LEP, ABCG2, MSX1

Column: v1.xml-Table_III-Gene
Genes (8): CCL2, PDGFRA, BRCA1, ERCC2, NAT1, BHMT, LEPR, ALDH1A2

Column: v1.xml-Table_IV-Gene
Genes (6): COMT, LEPR, DNMT3B, BRCA1, SHH, ABCG2
